Paper: PMC9126940
Gene lists read by software from the paper's tables and supplementary files (Rummagene). Names were converted to human gene symbols, whatever the organism studied; row order is not kept.

Column: 41389_2022_403_MOESM3_ESM.docx-2-qPCR_primers
Caption: cell cluster exhibits a round morphology without invasion, its sphericity value approaches 1 (Fig. **S1a**)  Supplementary Information
Genes (10): IFI44L IFI6 IFNAR1 IFNAR2 IFNB1 KRT1 KRT10 KRT14 OAS1 OAS2
